Gene lists read by software from the paper's tables and supplementary files (Rummagene). Names were converted to human gene symbols, whatever the organism studied; row order is not kept.

Genes (137): ABCB6 ADAMTS10 ADAMTS17 ADAMTSL4 ADAR AGBL1 ALDH1A3 ALX1 ANGPT1 ANGPT2 ANGPT4 ASB10 ATOH7 ATP2C1 B9D1 B9D2 BCOR BEST1 BMP4 C12orf57 CC2D2A CDH15 CDKN2A CDKN2B CEP290 CHD7 CHSY1 COL11A1 COL11A2 COL2A1 COL8A2 COL9A1 COL9A2 CRYAA CRYBA2 CRYBA4 CRYBB3 CYP1B1 EPHA2 ESR1 FANCA FBN1 FGFR1 FGFR2 FKRP FKTN FOXC1 FOXE3 FRAS1 FREM1 FREM2 GDF3 GDF6 GJA1 GJA8 GLI2 GMPPB GRIP1 HCCS HDAC6 HESX1 HMGB3 HMX1 IGBP1 KIF11 LARGE1 LGR4 LOXHD1 LTBP2 MAB21L2 MAPRE2 MFRP MKS1 MMP9 MYOC NAA10 NDP NF1 NPHP3 NTF4 OLFM2 OPA1 OPTC OPTN OTX2 PAX2 PAX6 PIGL PITX2 PITX3 POMGNT1 POMGNT2 POMT1 POMT2 POU3F4 PQBP1 PRKRA PRSS56 PXDN RAB18 RAB3GAP1 RAB3GAP2 RARB RAX RBBP8 RBP4 RNF135 RNF2 RPGRIP1L SALL2 SHH SIX3 SIX6 SLC4A11 SMOC1 SOX2 STRA6 TBC1D20 TBK1 TCF4 TCTN2 TDRD7 TEK TENM3 TFAP2A TMEM216 TMEM231 TMEM67 TMEM98 TMX3 TUBGCP4 VAX1 VSX2 WDR36 WFS1 YAP1 ZEB1
Column: 12886_2022_2573_MOESM1_ESM.xlsx-Sheet1-Unnamed_1
Caption: To acquire the DNA library, genomic DNA (**1**)  Additional file 1

Paper: PMC9509590
